Paper: PMC3759890
Gene lists read by software from the paper's tables and supplementary files (Rummagene). Names were converted to human gene symbols, whatever the organism studied; row order is not kept.

Column: ijms-14-15860.nxml--Abbreviation
Caption: interactions. The protein names and gene symbols used in this network are listed in **Table 2**  Protein names and abbreviations used for STRING network analysisProteins Subjected to STRING Analysis:NDUFB8ATP5A1ACADVLODF1TEKT3PSMA1ROPN1PRKAR1APSMA6GPD2HSPD1CNNM2VDAC2WBP2NLSDHDTEKT5PHBTPI1CYB5R1NDUFV1Predicted Functional Partners:ATP5C1ATP5OATP5DATP5BATP6PSMB4HSPE1ATP5JNDUFS8PSMA7
Genes (30): TEKT5, GPD2, PSMA6, ATP5PO, PSMA7, TEKT3, HSPE1, PRKAR1A, PHB1, ATP5F1A, ATP5F1B, ATP5F1C, WBP2NL, ACADVL, HSPD1, SDHD, NDUFV1, VDAC2, ATP5F1D, MT-ATP6, ROPN1, NDUFB8, CYB5R1, ATP5PF, PSMA1, CNNM2, NDUFS8, ODF1, TPI1, PSMB4
